Paper: PMC13781079
Source: Rummagene, which extracts columns of genes from supplementary tables. Genes are given as human symbols even where the study used another organism, and not in the table's order.

Column: mmc1.docx-1-mRNA
Genes (8): YAP1 HMOX1 GCLM GPX4 ROCK1 GAPDH STAT3 JAK2

Column: mmc1.docx-2-mRNA
Genes (6): GAPDH HMOX1 FTH1 GPX4 SLC7A11 GCLM
